Paper: PMC12639823
Source: Rummagene, which extracts columns of genes from supplementary tables. Genes are given as human symbols even where the study used another organism, and not in the table's order.

Column: mmc1.pdf-1-Gene
Genes (8): CYP2C9 CYP3A5 HLA-B VKORC1 CYP4F2 CYP2C19 SLCO1B1 CYP2B6

Column: mmc1.pdf-2-Gene
Genes (7): SLCO1B1 CYP2B6 VKORC1 CYP2C9 CYP3A5 CYP2C19 CYP2D6

Column: mmc1.pdf-3-Unnamed_2
Genes (10): SLCO1B1 IFNL4 CYP2D6 CYP2B6 CYP3A5 HLA-B VKORC1 UGT1A1 CYP2C19 CYP4F2

Column: mmc1.pdf-4-Unnamed_2; mmc1.pdf-5-Unnamed_2
Genes (8): CYP2C19 SLCO1B1 CYP4F2 CYP3A5 UGT1A1 VKORC1 CYP2B6 IFNL4

Column: mmc1.pdf-6-CYP2C19
Genes (7): CYP2D6 HLA-A UGT1A1 VKORC1 SLCO1B1 CYP3A5 CYP2C19
